Paper: PMC9000115
Gene lists read by software from the paper's tables and supplementary files (Rummagene). Names were converted to human gene symbols, whatever the organism studied; row order is not kept.

Column: jcm-11-02030.nxml--Gene
Caption: LightCycler® 96 SW 1.1 (Roche, Mannheim, Germany). Primer sequences for qRT-PCR are listed in **Table 2**  Primers used for qRT-PCRCCND1CCNE2CCNA2CCNB1CDKN1ACDKN1BTNF-αGAPDH
Genes (7): GAPDH, CDKN1B, CDKN1A, CCNB1, CCND1, CCNA2, CCNE2
